Paper: PMC5713462
Gene lists read by software from the paper's tables and supplementary files (Rummagene). Names were converted to human gene symbols, whatever the organism studied; row order is not kept.

Column: ijms-18-02497.nxml--Gene
Genes (8): GAPDH VEGFA FLT1 KDR MMP2 ICAM1 VCAM1 MMP9
